Paper: PMC6402807
Source: Rummagene, which extracts columns of genes from supplementary tables. Genes are given as human symbols even where the study used another organism, and not in the table's order.

Column: v1.xml-Table_1-Gene
Genes (16): ADRA2A, AGPAT2, AKT2, BSCL2, CAV1, CAVIN1, CIDEC, FBN1, LIPE, LMNA, PIK3R1, PLIN1, POLD1, PPARG, PSMB8, ZMPSTE24
